Paper: PMC6037242
Source: Rummagene, which extracts columns of genes from supplementary tables. Genes are given as human symbols even where the study used another organism, and not in the table's order.

Column: medicina-54-00011.nxml--Gene_Class
Caption: Statistically significant major or moderate differences in the levels of expression are shown in **Table 4**  Differential transcription of studied genes induced by basal medium in all three cell lines—comparison of D5 and R5 media to A5 medium (expression level and p-values are reported in Supplementary Table S5) *D5MLRELF5ESR1FOXA1GATA3HES1PGRTBX3LPRFOXM1FOXQ1SOX9VGLL1BRID3IFI16SNAI2TBX2TP63LMESR2KRT18KRT19KRT7KRT8MUC1NAT1SLC39A6TMEM45BXBP1BMERBB2FOXC1ITGB3KRT16KRT17KRT6AKRTAP5-6MIAPROCR
Genes (37): ELF5, ERBB2, ESR1, ESR2, FOXA1, FOXC1, FOXM1, FOXQ1, GATA3, HES1, ID3, IFI16, ITGB3, KRT16, KRT17, KRT18, KRT19, KRT6A, KRT7, KRT8, KRTAP5-6, MAB21L3, MIA, MUC1, NAT1, NR3C2, PGR, PROCR, SLC39A6, SNAI2, SOX9, TBX2, TBX3, TMEM45B, TP63, VGLL1, XBP1
